Source: Rummagene, which extracts columns of genes from supplementary tables. Genes are given as human symbols even where the study used another organism, and not in the table's order.

Genes (24): HOXC10 HOXD1 HOXA1 HOXC11 HOXB13 HOXB2 HOXD9 HOXA4 HOXA3 HOXB9 HOXB1 HOXB8 HOXD10 HOXC9 HOXA2 HOXB5 HOXB7 HOXB3 HOXA5 HOXA13 HOXC6 HOXA11 HOXA9 HOXA10
Column: 12672_2025_Article_2684.nxml-Table_1-HOX_Genes

Paper: PMC12092875
